Paper: PMC8069287
Source: Rummagene, which extracts columns of genes from supplementary tables. Genes are given as human symbols even where the study used another organism, and not in the table's order.

Column: nutrients-13-01280.nxml--Variable
Caption: and IL-6 levels immediately after the ultramarathon were significantly negatively correlated in group S (**Table 7**)  Analysis of Pearson’s correlation (r) of changes in the serum vitamin D levels with ultramarathon-induced changes in the inflammatory marker levelsΔ I–IIFSTL-1Δ I–IIIIL-6IL-10IL-15LeptinLIFResistinOSMTIMP-1
Genes (6): LIF, IL10, TIMP1, OSM, IL6, IL15
